Paper: PMC13442042
Gene lists read by software from the paper's tables and supplementary files (Rummagene). Names were converted to human gene symbols, whatever the organism studied; row order is not kept.

Column: 41586_2026_10604_MOESM3_ESM.xlsx-sgNPC1-gene
Genes (1232): USP21, ZNF70, TXNDC5, BTG1, GIMAP7, RBPJ, PRMT2, HSF1, SLC26A9, FBXO6, NCAPG2, SPRED3, DIMT1, AHCYL1, ATOH1, DDX17, OSBP, SPAG7, RPE65, SLMAP, GRB7, AGRP, ROBO3, PDILT, PET100, VAPB, NGRN, TBC1D15, PRPF38B, SET, OR6A2, OR4L1, SESN2, KLHL3, C16orf96, CHMP1A, CDC27, COIL, PUF60, PBX2, SPINT2, MTUS2, BCL2L1, PTTG1IP, SF3B1, CD276, TNFSF8, KCTD11, SH3YL1, ADAM30, HSPA2, TIPE3, SNORC, SYT7, SLFN11, IMMP2L, VRTN, ZNF467, SFSWAP, PRKRA, ALKBH4, TCF15, MCM7, ALG12, GLS2, SYBU, COMMD4, SKIDA1, RAI14, TAB1, SH3BGRL2, FSTL1, THAP5, MCMBP, PRDX3, ATXN10, DENND6A, COG8, TBPL2, SS18L1, HINT1, CACYBP, NFIC, OR8J1, C2orf69, SLC4A7, COG7, NUP153, MAN2B1, TRA2A, MS4A3, BTAF1, EXOSC4, SNCG, SLC17A3, NRN1, PABIR1, CHCHD4, TENM3, ZNF219, NUP37, FAU, IFNB1, SMCP, MCUR1, OR10V1, ARHGEF18, ERO1B, TMEM43, SUN1, EPGN, KRT25, GSS, COA5, NPHP3, ERAL1, PARP6, FBLN7, B3GNT2, WDR76, TSSK2, OPTN, CRACDL, RAD51B, VPS11, DPAGT1, HSD17B8, PSMA4, SNX6, C11orf52, RITA1, PFN2, CCDC190, UBAP1, C2CD2L, CDK5R1, EDF1, TMED8, NUDT2, PPIL1, QPRT, UBE2A, SPRR4, MATCAP1, OTULIN, IL11RA, PIM2, PRSS58, ELMO3, PAOX, COPS9, RPS29, CYP24A1, MBLAC2, P4HA1, PCNX4, PTGES2, RPL22L1, RMI1, PIMREG, PLXNB3, VCP, IRX3, P2RY4, RAB40A, SPTBN5, EIF2B2, HR, ATG14, HOXB3, DPH1, MON1B, FCGBP, PIM1, TMEM163, THOC2, ST6GALNAC5, TPP2, AIFM3, SFXN1, NUP93, METTL15, DDX39B, GAREM2, MTHFR, TG, GNPNAT1, MAST1, ACTR5, CHRNE, TMEM161A, SAXO6, SCAF11, CCNC, RBBP4, DR1, SUPT7L, TRIM39, TSLIG1, SLC34A3, IRS2, HAUS6, LAMTOR1, BMP4, ZFYVE26, CCDC47, RHAG, CHDH, PFAS, ISG20, GATM, SLC43A3, NANOG, OR10G3, TMEM71, CEP15, ADGRA3, CKS2, TMSB4X, ATP6V1H, PCDHGA7, QSER1, SLC38A4, NDRG3, KRTAP9-1, PGR, LAMTOR2, EIF2S1, VHL, BTBD18, MAPK3, TRAPPC8, RAD21, RPP38, PRPF31, NCOA6, LMAN1L, STX12, SLC9C2, KEL, SOCS1, SLC28A1, POLE4, CACTIN, COMTD1, TMEM259, THSD4, RUSC1, PCNX2, MAP2K3, GLT8D1, PON3, RPN1, SSBP3, DCAF7, PITRM1, ZMAT5, TBL1X, MC3R, TRIM8, MRC1, UGT1A7, SDHC, ALG6, SLC35A1, EIF1AX, HNRNPA1, GSTP1, ZFP36L2, LSM1, COL13A1, SEC22B, TACC1, LYLDT1, OR5V1, OR51A2, TNFAIP3, SUMF1, WDR77, STK17A, ITGB3, PABPC1, PANK1, MORF4L2, PGM5, PRDM15, VPS35, SH3BP5, RAB9A, SCAP, TNFAIP2, OPRM1, TUBB4B, DYNLL1, MCTS1, FBXO17, NEK4, VILL, PGGT1B, GMEB2, RAC1, NCOA5, CHCHD10, TFG, ATF7IP2, OLFML2A, TBC1D5, MTMR6, MMEL1, PPP6R3, B3GNT7, SLC6A18, ST6GALNAC6, NLRC4, PSD4, WNT8B, RPL21, CSTB, TIMP1, FLT4, ACTR10, EEF1G, FHIP2A, ZFP64, ZC3H6, ZNF507, ENPP3, GFOD2, MRPL43, CHMP6, COG6, NME3, CRPPA, CEP63, SREK1IP1, SAGE1, FDFT1, NCOA2, GNG5, SYNC, PALM3, PA2G4, ZC3H8, REEP6, UTP25, MAN1C1, PLSCR5, BCL2, CTSO, CBX5, ARL8B, TRIM62, SPPL3, POLR1C, CIAO2A, PHF5A, CFAP251, TRIM7, WNK4, IFT22, APBA2, TNFRSF1A, PRAP1, PDIA6, DIP2B, AURKA, GLS, FRMD4B, TAX1BP1, DPY30, PIKFYVE, ZNF579, STMND1, ZBED5, FECH, HSD17B13, VWC2L, PRDX4, FAT1, RIC1, DNAJC5B, ZC3H7B, ARIH2, TUSC3, RRP1, EIF2B5, OAZ3, NENF, PHF6, SLC39A10, TCEAL1, SMARCB1, ELOVL1, MRAP2, TXLNG, ZNF354B, MRGPRF, TCOF1, NLRP8, PHF8, GPR157, RCC1, NDP, DUSP12, WASL, PGAM2, NAA50, MGARP, HYAL1, SEPHS2, MIPOL1, FAM24B, DAZL, TFB2M, PTDSS1, TMEM151A, CHORDC1, CMAS, MBLAC1, R3HCC1, EMC10, SLC27A4, LYAR, MSL1, INPPL1, TM9SF2, RPS6KA2, MS4A2, SLC19A1, BSG, NANOS2, HGD, SSX7, OR8A1, DACT2, XKRX, PIGP, GZMH, RBM10, AP3B1, NDUFV1, CCBE1, RIBC1, CCDC25, C6orf141, PCID2, CTDP1, SKAP2, TPCN1, UBAP2L, PUS10, DEFA1B, ATP5PO, POPDC3, GP5, ATP5PB, ELOVL6, ROMO1, DDX31, SMARCE1, RPP14, SLC16A8, NAA60, BEND6, KCTD17, MORN4, SLC68A1, ABTB3, ATPAF2, ZNF229, ST3GAL1, SERPINB12, AKIRIN2, CDK3, TJP3, TM9SF1, SKIC8, PPP1R3F, SERPINA7, MYH9, TRNAU1AP, SLC44A5, OR6X1, PDE3B, ISL1, CLEC5A, SPINK5, ZNF274, OSTM1, EIF3M, SIRAL1, PLCB3, DRG2, SLC25A22, DRG1, TBK1, AVL9, STPG3, SYS1, IER3IP1, NR1D1, IFNAR1, FOXN2, STX1B, SERPINA3, ILF2, NUBP2, FIG4, PPP1R9A, SPTSSB, DROSHA, BRIX1, GNLY, TMEM14A, CMKLR1, CENPA, PCDH10, TIMP2, CEBPG, TCTN3, SLC51A, DCAF12, RBP3, PSPH, RAB5C, HRH2, SHARPIN, ERLIN1, XCL1, ZNF488, RNF14, RPS4X, GGA2, VPS8, MRPL1, CLIC6, AP2S1, PAIP2B, SLU7, PRRC2C, LHCGR, TRAPPC12, MS4A8, PITX1, CD99L2, DGKE, TRIM26, RABGGTB, SLC24A2, NUP98, TAMALIN, SNX1, FITM2, LAMC2, PEBP4, CSN2, MAD2L1BP, USP22, PUM2, DNM2, WDR55, COL4A5, DKC1, PAK1IP1, SMC6, DBP, RHBDL1, RNF115, CLU, SCRN1, CEACAM16, SCAF1, PRAMEF12, ZMYM4, ZNF532, PEDS1, ZCRB1, METTL16, CCND3, IFT122, COX16, ZMIZ2, SLC12A9, NDUFAF3, TRAF3IP2, SLC16A5, KRTAP6-1, QSOX1, MME, H2AC11, MRPS28, GCLC, PDHA2, LSG1, RPP30, RAD52, OR5P2, SLC39A9, TBL2, POLR1H, FREM2, C4orf51, PSMB8, OSBPL9, BAG2, LRPPRC, NDEL1, TEX44, RTN2, IRF2BP1, WHAMM, RRP15, SMAD3, CENPQ, SLC22A4, SETD6, APH1B, HSD17B3, SSH2, ALKBH3, NXF3, SLC30A10, NEO1, AXL, PPRC1, WIPI2, RBM4, NDUFB5, C6orf62, SMAD9, SMR3B, ZFX, VAT1, GRAMD1B, RIPPLY2, HSPA8, CDKL4, NMI, SPAM1, VKORC1L1, FOXP3, DHX30, SACM1L, DENND1A, MKLN1, DDA1, ARHGAP28, MRPL39, CBL, TIMM50, SNRNP48, OR4C6, COX7B, ZNF626, AFG2B, ANAPC13, MALSU1, KRT13, GNPTAB, MRPL2, DPYD, MTHFS, BTF3, TOMM5, COMMD10, TM2D3, ELOVL4, KCNN2, IL37, RHOF, OR2L5, WRAP53, ETNK1, SMYD1, PLK3, METTL3, PPARD, TMEM98, CAMK2N1, SIN3B, SLC3A2, PLAG1, MAEA, ZNF888, CCL28, KIF18B, BLOC1S1, ZEB2, ARL1, CPZ, GPR107, MPP7, IMPDH2, MSRB1, PTPN3, PHF12, SKA3, SERPINI1, RBM7, TRIOBP, FNBP4, RNF25, MTRF1, ZW10, STYXL1, RNF113A, APIP, SMAP1, BRD4, RIPOR1, ZNF768, SNAPIN, NDUFAF7, UNC93B1, RAPGEFL1, CCDC180, UBIAD1, ZNRF3, HECW1, CHKA, ALDH8A1, DOLPP1, RUBCN, RAVER1, CAVIN2, DCHS2, KLHDC8A, SFTPA1, B3GAT3, FAM53B, DPCD, TMEM125, PPM1M, EXOSC5, VPS35L, SRPK2, CDCA8, CFL1, SPSB4, INTS1, RAB11A, DMAC2, ZSCAN18, PRSS22, KLHDC2, SHPK, SOX2, VCF1, TPM1, TMEM106A, C16orf90, CTC1, PDSS2, DEFB114, THRA, MS4A6E, GTF3C4, RDH13, PLPP3, PIAS3, SHC1, CCDC71L, TMEM11, IDE, VPS13D, CDK12, ARSL, SRSF5, TMEM129, RHOG, UBR4, LTBR, MYH2, GMDS, CLEC17A, TUBG1, MYO18A, SOX12, EMILIN2, CCR1, MS4A10, RAB18, NDUFA13, PCDHGA12, BLOC1S6, SINHCAF, SHISA6, DARS2, ESYT1, EPC2, TMEM114, RRP1B, EIF4G3, SPN, PRKCD, SKP2, SOX30, NMB, TRIP13, RCOR1, ARSK, GNL3L, CCL8, MLKL, EMD, GPATCH1, KATNAL2, PCSK2, TRIP4, C10orf71, MSMO1, ZNF638, TBC1D8B, CCDC66, ST6GAL2, TRIM29, FOXM1, PIK3R1, DIS3L2, PELI2, RRP7A, SSR1, MEAF6, ENKUR, PRL, FAF1, OR5D13, TLE2, UCHL1, E2F1, MCEE, FNDC1, RIMS4, GINS4, SDHA, COX11, NAA25, HIKESHI, EXOSC6, MYB, KLK12, NINJ2, VPS4A, DNAJC3, SHC4, PTTG1, FAM117A, XCR1, MATN1, GTF2A1, TBCB, PIDD1, RPL9, OR52D1, NAT10, LMOD2, ZNF519, PTPN12, FIS1, TCAIM, DENR, CENPH, RADIL, TUBA3C, SPAST, ORC5, CREB1, METTL24, TMX2, ZCCHC12, OR4C16, ABCG5, SNX10, F13A1, SMPD1, DPF2, WNK1, OR5I1, CRYBB1, MCAT, ZNHIT3, NR6A1, MASTL, GDF15, CDH2, HMGA1, CNDP1, NEU2, P2RY1, UNC50, RAB11FIP5, CPNE2, PCDHB16, VIRMA, DNAJC13, OR2AP1, ZC3H11A, ENGASE, GOLGA4, KLHDC1, FLVCR1, AQP5, CCDC90B, LSM12, DPH6, TRIM38, WARS2, NOP53, PNPT1, DLGAP4, AP2A1, PIGL, XYLT2, RAE1, CCDC22, EWSR1, USH2A, ZNF574, PRPF6, NFS1, RFESD, STX18, HTR2B, ERG, RNF11, NSMCE4A, MAD2L1, WIPF2, RNF141, MAPKAP1, MED19, AMBRA1, LDHD, CYLD, PPIG, NUCLEOLIN, SNX13, RNPC3, PKHD1, UBL7, ALDH18A1, MMP7, GPR17, YBEY, AIG1, JPH4, OR5K4, CMTR2, RBM48, NUF2, SRSF7, MTFMT, TMEM44, GRIP1, BLOC1S2, FASN, RFPL2, BUB1B, SPTLC2, MATN2, TBC1D9B, C5AR2, FBXO5, STAMBP, LAMTOR3, PARP16, SNRPA1, COPB1, RSL24D1, NCAPD3, VPS41, GRSF1, SLC12A4, TRIM56, EMC4, ETS2, CD9, SYNJ1, CUL4B, FAM229B, APCDD1, NIF3L1, VPS26B, SLC17A4, ANTKMT, SRSF11, KIAA1328, EMC2, KIR3DL1, KIRREL1, NPAS1, PFDN4, PDE6C, VPS39, LYPD1, MCF2L, RBM14, NDUFA10, EPHA10, CDKN2AIP, SLC30A2, TBL1XR1, TRAPPC3, TMEM191B, MYCN, CXXC1, STXBP5L, MTMR9, RSRC2, ZNF570, ARMCX1, SCAMP3, ZBED6, BAMBI, XPNPEP1, ATF7, CEACAM1, MCM3AP, COA8, CLEC19A, CD81, GAPVD1, G3BP1, MRPL44, NUP43, IPO7, SRD5A3, MTMR12, PI4KA, NANS, RTRAF, LPCAT1, ACRBP, TRAF7, NXPH4, XRN1, MED29, ST7, TRIT1, SBNO1, LRATD2, TMED2, CNOT9, FCHSD2, COL17A1, IDH3A, USP4, ZNF699, SLCO4A1, C1QTNF6, ZNF618, CNOT11, USP35, SLC37A3, TRIM37, RFC5, CD164, SKA2, RFWD3, CUTA, CSKMT, TGM5, COG1, CMC4, VMAC, POLE3, TMEM255B, GHDC, GJB3, ARMC7, RSBN1L, EMSY, BORCS7, LAX1, DUSP7, GFPT1, ACBD3, TTLL4, TMBIM4, PEX10, OTUD3, LAMP3, KLHL1, TMCO6, GLMN, TNFSF18, CYBRD1, CHD6, SNTB2, MYLIP, CXorf49, DDX10, CCDC175, IKZF5, RABL6, NT5E, RPS6KC1, TSPAN17, FGF13, PCDHB2, PRR5L, TEN1, SMARCC1, PPP2R5B, STK3, EFHC2, PTGER2, TCF3, GDI2, HGF, WDR11, DCUN1D2, SQSTM1, OR2G3, ZNF544, FGFR1, NT5C, HNRNPR, SORBS2, ZNF596, TIGD4, ODAD4, MICALL2, COG3, SNX3, RAB39A, PRKD3, COG5, RIPK1, FBXL5, PPA1, MIPEP, RMC1, SRM, ACACA, BORCS6, SH3RF1, TAL1, C3, SOX9, SLC4A5, TMEM74B, OPTC, EIPR1, ACTR8, LAMTOR5, SRRM2, PSAT1, LRPAP1, PRSS12, UBTD1, MACO1, NXPE4, DNAJA3, OSBPL2, GPALPP1, SPTSSA, WWOX, TGIF2, VPS13C, PCP4L1, OR2S2, GET3, RNF146, CDK6, ZIC2, AGR3, NOA1, SNRPD3, TBPL1, CFLAR, ZNF510, RPL41, NDUFS1, CDKN2C, MIA2, FCRL6, WT1, MED8, ZFYVE1, ACIN1, DND1, TARS1, DSCC1, C16orf89, NOP10, KDM5A, MED23, MAP1LC3B, OR5AS1, AP1S1, GCNT1, GCOM1, HJURP, AQP8, CHMP2A, TMEM205, NFATC4, MARK2, RPE, F2RL1, POU2F3, CRAMP1, OSBPL1A, C1orf21, SYVN1, ZNF160, NDUFC2-KCTD14, COMMD8, ARL4A, FCAMR, ATP11C, UNC13D, ARMC9, FAABTP, CBLN2, RASGRF2, UBR5, GTPBP1, MTF2, RAD9B, ALYREF, ARHGDIA, DENND2A, NRSN2, MAP2K7, OR2A14, NEMP1, SBSN, HACD2, GNG11, MRPL23
